Gene lists read by software from the paper's tables and supplementary files (Rummagene). Names were converted to human gene symbols, whatever the organism studied; row order is not kept.

Genes (2298): A1BG A2M AARS1 AASDHPPT AASS ABAT ABCB7 ABCC4 ABCD1 ABCD3 ABCE1 ABCF1 ABHD10 ABI1 ACAA1 ACAA2 ACAD11 ACAD9 ACADM ACADVL ACAT1 ACAT2 ACBD3 ACLY ACO1 ACO2 ACOT7 ACOT9 ACP1 ACP2 ACSF2 ACSL1 ACSL3 ACSL5 ACSL6 ACSS1 ACSS2 ACSS3 ACTB ACTC1 ACTG1 ACTG2 ACTN1 ACTN4 ACTR1A ACTR1B ACTR2 ACTR3 ACY1 ADA ADAMTS18 ADD1 ADD3 ADH1B ADH5 ADH7 ADI1 ADK ADPRS ADRA2B ADRM1 ADSL ADSS2 AEBP1 AFG3L2 AFM AGFG2 AGK AGPS AGR2 AGRN AGT AHCY AHCYL1 AHNAK AHNAK2 AHSA1 AHSG AIF1 AIFM1 AIMP1 AIMP2 AIP AK1 AK2 AK3 AKAP12 AKAP13 AKAP9 AKR1A1 AKR1B1 AKR1B10 AKR1C2 AKR1C3 AKR7A2 AKT1 AKT3 ALAD ALDH18A1 ALDH1A1 ALDH1B1 ALDH2 ALDH3A1 ALDH3A2 ALDH4A1 ALDH5A1 ALDH6A1 ALDH7A1 ALDH9A1 ALDOA ALDOB ALDOC ALG5 ALYREF AMACR AMBP AMT AMY2A AMY2B ANGPTL2 ANKFY1 ANKRD11 ANKRD62 ANXA1 ANXA10 ANXA11 ANXA2 ANXA3 ANXA4 ANXA5 ANXA6 ANXA7 ANXA8L1 AP1B1 AP1G1 AP2A1 AP2A2 AP2B1 AP2M1 AP2S1 AP3D1 APCS APEH APEX1 API5 APMAP APOA1 APOA4 APOB APOC1 APOC2 APOD APOE APOH APOL1 APOL2 APRT AQP3 ARCN1 ARF1 ARF3 ARF6 ARFGAP1 ARFGAP3 ARFGEF2 ARFIP1 ARFIP2 ARHGAP1 ARHGAP18 ARHGDIA ARHGDIB ARHGEF26 ARL3 ARL4A ARL8B ARMCX2 ARMCX3 ARPC1A ARPC1B ARPC2 ARPC3 ARPC4 ARPC5 ASAH1 ASL ASMTL ASNS ASPH ASPN ASPSCR1 ASS1 ATAD1 ATAD3A ATG14 ATG3 ATIC ATL1 ATL3 ATOX1 ATP13A1 ATP1A1 ATP1B3 ATP2A2 ATP2A3 ATP2B1 ATP2B4 ATP5F1A ATP5F1B ATP5F1C ATP5F1D ATP5F1E ATP5IF1 ATP5PB ATP5PD ATP5PF ATP5PO ATP6V0A2 ATP6V1A ATP6V1B2 ATP6V1C1 ATP6V1E1 ATP6V1E2 ATP6V1G1 ATP8A1 ATPAF2 ATXN2L AXIN1 AZGP1 B2M B4GALNT3 B4GALT6 BAG2 BAG3 BAIAP2L1 BAX BCAP29 BCAP31 BCAT2 BCKDHB BCKDK BDH2 BGN BIN1 BKGD BLMH BLOC1S4 BLOC1S6 BLVRA BLVRB BPHL BPNT1 BPNT2 BRDT BRIX1 BROX BSDC1 BTF3 BZW1 BZW2 C1QBP C1S C1orf198 C3 C4B C4BPA C5 C8A C8orf82 C9 CA1 CA2 CA4 CAB39 CACYBP CADPS CAGE1 CALD1 CALM3 CALR CALU CAMK2A CAMP CAND1 CANX CAP1 CAPG CAPN1 CAPN2 CAPNS1 CAPRIN1 CAPZA1 CAPZA2 CAPZB CARHSP1 CARMIL1 CARS1 CASK CASP7 CAST CAT CAV1 CAVIN1 CAVIN2 CAVIN3 CBR1 CBR4 CBX1 CBX3 CCAR2 CCDC150 CCDC22 CCDC33 CCDC42 CCDC51 CCDC6 CCDC77 CCDC9 CCDC91 CCIN CCN3 CCT2 CCT3 CCT4 CCT5 CCT6A CCT7 CCT8 CD109 CD14 CD151 CD200R1 CD2AP CD63 CD74 CD86 CD9 CDC37 CDC42 CDH11 CDK5RAP1 CDK5RAP3 CDS2 CEL CELA2A CELA2B CELA3A CELA3B CERS2 CES1 CETN2 CFB CFH CFL1 CGN CGNL1 CHCHD3 CHD4 CHID1 CHMP1A CHMP1B CHMP2A CHMP4B CHMP5 CIRBP CISD1 CISD2 CKAP4 CKB CKMT1A CLASP2 CLC CLCA1 CLCC1 CLCN4 CLEC3B CLIC1 CLIC4 CLIP1 CLIP2 CLPB CLPS CLPTM1 CLTA CLTB CLTC CLU CMBL CMIP CMPK1 CMYA5 CNBP CNDP2 CNGB3 CNN1 CNN2 CNN3 CNP CNPY2 CNPY3 COASY COBL COL10A1 COL12A1 COL14A1 COL18A1 COL1A1 COL1A2 COL3A1 COL5A1 COL6A1 COL6A2 COL6A3 COL6A6 COLGALT1 COMT COPA COPB1 COPB2 COPE COPG1 COPG2 COPS2 COPS4 COPS6 COPZ1 COQ6 COQ9 CORO1A CORO1B CORO1C COTL1 COX4I1 COX5A COX5B COX6B1 CP CPA1 CPA2 CPA3 CPB1 CPNE3 CPNE9 CPOX CPPED1 CPSF6 CPT1A CPT1C CPT2 CRABP2 CRAT CRIP2 CRISP3 CROCC CRTAC1 CRYAB CRYZ CS CSNK1A1 CSNK2A2 CSPP1 CSRP1 CSRP2 CST3 CSTA CSTB CSTF3 CTBP1 CTNNA1 CTNNB1 CTNNBL1 CTNND1 CTRB1 CTRB2 CTSB CTSD CTSS CTSZ CTTN CUL2 CUL3 CUL4A CUL4B CUL5 CUX1 CXCL14 CXCL6 CYB5A CYB5B CYB5R1 CYB5R2 CYB5R3 CYBB CYC1 CYFIP1 CYLC1 CYP7A1 CYRIB DAB2 DACH2 DAG1 DARS1 DAZAP1 DBI DBN1 DBNL DBT DCAKD DCN DCPH1 DCPS DCST2 DCTD DCTN1 DCTN2 DCTN6 DCXR DDAH1 DDAH2 DDB1 DDOST DDRGK1 DDT DDX1 DDX17 DDX19A DDX39A DDX39B DDX3X DDX46 DDX5 DDX6 DECR1 DES DFFA DGLUCY DHCR7 DHRS7 DHRS9 DHX15 DHX9 DIAPH1 DIAPH2 DIDO1 DKC1 DLAT DLD DLG1 DLST DMD DNAJA1 DNAJA2 DNAJB1 DNAJB11 DNAJB2 DNAJC11 DNAJC13 DNAJC3 DNAJC5 DNAJC7 DNAJC8 DNM1 DNM1L DNM2 DPM1 DPP3 DPYSL2 DPYSL3 DROSHA DSG2 DSG3 DSP DSTN DTYMK DUT DYNC1H1 DYNC1I2 DYNC1LI1 DYNC1LI2 DYNLL1 EBNA1BP2 ECH1 ECHDC3 ECHS1 ECI1 ECI2 ECPAS EDC4 EDF1 EEA1 EEF1A1 EEF1A2 EEF1B2 EEF1D EEF1E1 EEF1G EEF2 EFEMP1 EFHD2 EFTUD2 EGFR EHD1 EHD2 EHD4 EIF1AX EIF2AK2 EIF2B1 EIF2B4 EIF2S1 EIF2S2 EIF2S3B EIF3A EIF3B EIF3E EIF3G EIF3H EIF3I EIF3J EIF3L EIF3M EIF4A1 EIF4A2 EIF4A3 EIF4B EIF4G1 EIF4G2 EIF4G3 EIF4H EIF5 EIF5A ELMOD2 ELOB ELOC EMC1 EMD EMILIN1 EMILIN2 EML2 EML4 ENAH ENO1 ENO2 EPB41 EPB41L2 EPCAM EPHA8 EPHX1 EPPK1 EPRS1 EPS8L2 EPX ERAP1 ERAP2 ERC1 ERC2 ERCC2 ERGIC1 ERGIC3 ERH ERLEC1 ERLIN1 ERLIN2 ERMP1 ERO1A ERP27 ERP29 ERP44 ESD ESYT1 ETF1 ETFA ETFB ETFDH ETHE1 EVL EVPL EWSR1 EXOC1 EXOC3 EXOC4 EXOC7 EXOC8 EZR F13A1 FABP3 FABP4 FABP5 FAF2 FAHD1 FAHD2A FAM114A1 FAM162A FAM184B FAP FARSA FARSB FASN FBL FBLN1 FBN1 FBP1 FBP2 FDPS FEN1 FERMT2 FGA FGB FGG FGL2 FH FHL1 FHL2 FHL3 FHOD3 FKBP10 FKBP15 FKBP1A FKBP2 FKBP3 FKBP4 FKBP5 FKBP7 FLNA FLNB FLNC FLOT1 FLOT2 FMOD FN1 FN3KRP FOXC1 FOXK2 FOXM1 FRMD8 FSCN1 FSIP2 FTH1 FTL FUBP1 FUBP3 FUS FUT8 FXR1 G3BP1 G6PD GAA GABARAP GABARAPL2 GALE GALK1 GALM GALNT4 GANAB GAPDH GAPVD1 GAREM1 GARS1 GART GATD3 GATM GBA1 GBE1 GBP1 GBP2 GC GCA GCC2 GCDH GCG GCLC GCN1 GDI1 GDI2 GET3 GFM1 GFPT1 GFUS GGA1 GGCT GIMAP1 GIMAP4 GLB1 GLCE GLG1 GLIPR2 GLO1 GLOD4 GLRB GLS GLUD1 GLUD2 GLUL GM2A GMDS GMFB GMPR GMPS GNA11 GNAI1 GNAI2 GNAI3 GNAQ GNAS GNB1 GNB4 GNE GNPDA1 GOLGA1 GOLGA2 GOLGA3 GOLGA4 GOLGA5 GOLGA6L6 GOLGA6L7 GOLGA8J GOLGB1 GOLPH3 GORASP2 GOT1 GOT2 GPC4 GPD1L GPD2 GPI GPR107 GPS1 GPX3 GRB2 GRHPR GRIPAP1 GRK2 GRN GRPEL1 GSDMB GSPT1 GSR GSS GSTA2 GSTK1 GSTM1 GSTM3 GSTM4 GSTO1 GSTP1 GSTT1 GSTT2B GTF2I GUK1 GUSB H1-0 H1-2 H1-3 H1-4 H1-5 H1-7 H2AC14 H2AC25 H2AC6 H2AC7 H2AX H2AZ2 H2BC13 H2BC15 H2BC17 H2BC18 H2BC26 H2BC3 H2BC4 H2BC5 H2BC9 H3-3A H3C15 H4C1 HACD3 HACL2 HADH HADHA HADHB HAGH HAL HARS1 HBA1 HBB HBD HBG2 HCCS HCFC1 HCLS1 HDAC1 HDAC2 HDDC2 HDGF HDHD3 HDHD5 HDLBP HEBP1 HEBP2 HELZ HEXA HEXB HFM1 HGS HGSNAT HIBADH HIBCH HID1 HINT1 HK1 HK2 HKDC1 HLA-A HLA-DRA HM13 HMGB1 HMGB2 HMGCL HMGCS1 HMOX2 HNMT HNRNPA0 HNRNPA1 HNRNPA2B1 HNRNPA3 HNRNPAB HNRNPC HNRNPD HNRNPDL HNRNPF HNRNPH1 HNRNPH2 HNRNPH3 HNRNPK HNRNPL HNRNPM HNRNPR HNRNPU HNRNPUL1 HNRNPUL2 HOOK3 HP HP1BP3 HPCA HPRT1 HPX HRG HS3ST5 HSD17B10 HSD17B11 HSD17B12 HSD17B4 HSDL1 HSDL2 HSP90AA1 HSP90AB1 HSP90B1 HSPA12A HSPA14 HSPA1A HSPA2 HSPA4 HSPA4L HSPA5 HSPA6 HSPA8 HSPA9 HSPB1 HSPD1 HSPE1 HSPG2 HSPH1 HUWE1 HYOU1 IAH1 IARS1 IARS2 IDE IDH1 IDH2 IDH3A IDH3B IDH3G IFI16 IFI30 IFIT3 IFIT5 IGBP1 IGF2BP2 IGFBP7 IK IKBIP IKBKG IL18 IL4I1 ILF2 ILF3 ILK IMMT IMPA1 IMPDH2 INF2 INO80B INPP4B IPO5 IQGAP1 IQGAP2 ISLR IST1 ISYNA1 ITGA2 ITGA6 ITGB1 ITGB4 ITIH1 ITIH2 ITIH4 ITPR2 ITPR3 IVD JCHAIN JUP KARS1 KDM1A KDM5A KDSR KERA KHDRBS1 KHSRP KIF12 KIF23 KIF5B KLC1 KNG1 KPNA6 KPNB1 KRAS KRT18 KTN1 KYAT3 LACTB2 LAD1 LAMA2 LAMA3 LAMA4 LAMA5 LAMB1 LAMB2 LAMB3 LAMC1 LAMC2 LANCL2 LAP3 LARP7 LARS1 LASP1 LAT2 LBR LCMT1 LCN2 LCP1 LCT LDHA LDHB LETM1 LGALS1 LGALS3 LGALS3BP LGALS4 LGALS7 LHPP LIMA1 LIMS1 LMAN1 LMAN2 LMCD1 LMNA LMNB1 LMNB2 LMO7 LONP1 LPP LRCH3 LRG1 LRP1 LRPAP1 LRPPRC LRR1 LRRC47 LRRC59 LRRFIP1 LRRFIP2 LSP1 LSS LTA4H LTBP1 LTBP2 LTF LUC7L LUC7L2 LUC7L3 LUM LUZP2 LXN LYN LYPLA2 LYPLAL1 LYZ LZIC LZTFL1 MACF1 MACROD1 MACROH2A1 MACROH2A2 MAGEA11 MAGED2 MANF MAOA MAOB MAP1A MAP1LC3B MAP1S MAP2K1 MAP2K2 MAP2K6 MAP4 MAP7 MAPK1 MAPK3 MAPK8 MAPRE1 MAPRE2 MARCKS MARS1 MAT2A MATN2 MATR3 MBNL2 MCCC2 MCM3 MCM4 MCM6 MCM7 MCU MDH1 MDH2 ME1 ME2 MECP2 MEIOSIN MESD METAP2 METTL14 MFAP2 MFAP4 MFF MFGE8 MFN1 MFN2 MGST3 MIA2 MIA3 MICAL2 MICOS13 MICU2 MIF MIMS2 MIPEP MKI67 MLEC MLPH MMP1 MMP2 MMP7 MMRN1 MNDA MOB4 MOGS MPHOSPH10 MPHOSPH8 MPO MPRIP MPST MRE11 MRPL28 MRPL39 MRPL9 MRPS18B MRPS22 MRPS33 MRRF MSI2 MSN MTAP MTCH1 MTCH2 MTCL1 MTDH MTHFD1 MTHFS MTOR MTPN MTRES1 MTREX MTUS2 MTX1 MVP MX1 MYDGF MYEF2 MYG1 MYH10 MYH11 MYH14 MYH9 MYL12A MYL6 MYL9 MYLK MYO10 MYO18A MYO1B MYO1C MYO1D MYO1E MYO1F MYO5B MYO6 MYO9B MYOC MYOF MYOM2 MYRFL MZB1 NAA15 NACA NAE1 NAMPT NANS NAP1L4 NAPA NAPG NARS1 NARS2 NASP NAV2 NAXE NBEA NCBP1 NCKAP1 NCLN NDNF NDRG1 NDUFA10 NDUFA12 NDUFA2 NDUFA6 NDUFA7 NDUFA8 NDUFA9 NDUFAF2 NDUFB9 NDUFS1 NDUFS2 NDUFS4 NDUFS5 NDUFV2 NECAP2 NEDD8 NELFB NENF NES NEXN NFIC NFS1 NHERF1 NHERF2 NHLRC2 NIBAN1 NIBAN2 NID1 NID2 NIF3L1 NIFK NIPSNAP1 NIPSNAP2 NIPSNAP3A NIT2 NME1 NME2 NMT1 NNMT NNT NOLC1 NONO NOP56 NOP58 NPC2 NPEPPS NPLOC4 NPM1 NQO1 NQO2 NR4A3 NSF NSFL1C NSUN2 NSUN3 NT5C NT5C2 NT5C3A NT5E NUB1 NUCB1 NUCB2 NUCLEOLIN NUDC NUDT21 NUDT4B NUDT9 NUMA1 NUMB NUP155 NUP205 NUP214 NUP58 NUP62 NUP85 NUP93 NUS1 OAS2 OAS3 OAT ODF2 OGDH OGDHL OGN OLA1 OLFM3 OLFM4 OLFML3 OPA1 OPLAH OPTN OS9 OSTF1 OTOF OTUB1 OTULIN OVCA2 OXA1L OXCT1 OXSR1 P2RX4 P3H1 P3H4 P4HA1 P4HB PA2G4 PABPC1 PABPC4 PABPN1 PABPN1L PACSIN2 PAFAH1B1 PAFAH1B2 PAICS PAIP1 PAK2 PALLD PALM2AKAP2 PAPSS1 PARK7 PARP1 PARP4 PARVA PAWR PBDC1 PBXIP1 PCBD1 PCBP1 PCCA PCCB PCK2 PCMT1 PCNA PCNT PCOLCE PCYOX1 PCYT1A PDAP1 PDCD10 PDCD11 PDCD4 PDCD5 PDCD6 PDCD6IP PDE11A PDE1C PDHA1 PDHB PDHX PDIA2 PDIA3 PDIA4 PDIA5 PDIA6 PDILT PDLIM1 PDLIM3 PDLIM4 PDLIM5 PDLIM7 PDPK1 PDS5A PDS5B PDXDC1 PDXK PDXP PEA15 PEBP1 PEF1 PEPD PFDN2 PFKFB2 PFKL PFKM PFKP PFN1 PGAM1 PGAM5 PGC PGD PGK1 PGM1 PGM2 PGM2L1 PGM3 PGM5 PGRMC1 PGRMC2 PHB1 PHB2 PHF3 PHF5A PHGDH PHLDB1 PHPT1 PHYHIPL PHYKPL PIBF1 PICALM PIGN PIP4K2A PIP4K2B PIP4K2C PITPNA PITRM1 PKM PKN1 PKP3 PLA2G1B PLA2G2A PLA2G4C PLAA PLCE1 PLEC PLEK PLEKHA5 PLEKHO2 PLG PLIN3 PLOD1 PLOD2 PLOD3 PLS1 PLS3 PLVAP PLXNB2 PML PMM2 PMPCB PMVK PNLIP PNP PNPLA6 PNPLA8 PNPO PNPT1 POF1B POGLUT3 POLB POLN POLR1A POLR2B POLR3GL PON1 POR POSTN PPA1 PPA2 PPFIA1 PPFIA4 PPFIBP1 PPIA PPIB PPID PPIF PPIH PPIL4 PPL PPP1CB PPP1CC PPP1R12A PPP1R12B PPP1R21 PPP1R7 PPP2CA PPP2CB PPP2R1A PPP2R5A PPP2R5C PPP3CA PPP3R1 PPP4R4 PPP5C PPT1 PRDX1 PRDX2 PRDX3 PRDX4 PRDX5 PRDX6 PREB PRELP PRG3 PRKAA1 PRKACA PRKACB PRKAG1 PRKAR1A PRKAR2A PRKCA PRKCSH PRKDC PRKG1 PRMT1 PRMT5 PRPF19 PRPF31 PRPF38B PRPF40A PRPF6 PRPF8 PRPH PRPS1 PRRC1 PRSS2 PRXL2A PSAP PSAT1 PSIP1 PSMA1 PSMA2 PSMA3 PSMA4 PSMA5 PSMA6 PSMA7 PSMB1 PSMB10 PSMB2 PSMB3 PSMB4 PSMB5 PSMB6 PSMB7 PSMB9 PSMC1 PSMC2 PSMC3 PSMC4 PSMC5 PSMC6 PSMD1 PSMD10 PSMD11 PSMD12 PSMD14 PSMD2 PSMD3 PSMD4 PSMD5 PSMD6 PSMD7 PSMD8 PSME1 PSME2 PSME3 PSMF1 PTBP1 PTBP3 PTER PTGES2 PTGES3 PTGIS PTGR1 PTK2 PTK7 PTP4A3 PTPA PTPN11 PTPRM PUDP PURA PYCARD PYCR1 PYCR2 PYGB PYGL QARS1 QDPR QKI QPRT QSOX1 RAB10 RAB11A RAB11B RAB13 RAB14 RAB18 RAB1A RAB1B RAB21 RAB22A RAB2A RAB35 RAB3A RAB3D RAB3GAP1 RAB3GAP2 RAB3IL1 RAB5B RAB5C RAB6D RAB7A RAB8A RABEP2 RABGAP1L RABGGTA RABL3 RAC1 RAC2 RACK1 RAD23B RAD50 RAE1 RAI14 RALA RALB RALY RAN RANBP1 RAP1A RAP1B RAP1GDS1 RAPH1 RARS1 RARS2 RBBP4 RBBP7 RBFA RBM12 RBM14 RBM25 RBM27 RBM33 RBM4B RBMX RBMXL1 RBP1 RBP4 RCC2 RCN1 RCN2 RDH11 RDX RECQL REEP1 REEP4 REEP5 REG1A REG1B REG3A RER1 REST REXO2 RGPD1 RHCG RHEB RHOA RHOC RHOG RHOT2 RIC8A RIPK1 RNASEH2A RNF123 RNF146 RNF17 RNF20 RNF213 RNH1 RNPEP RO60 ROCK1 ROCK2 RPA2 RPL10 RPL10A RPL11 RPL12 RPL13 RPL13A RPL14 RPL15 RPL17 RPL18 RPL18A RPL19 RPL21 RPL22 RPL23 RPL23A RPL24 RPL26 RPL27 RPL27A RPL28 RPL29 RPL3 RPL30 RPL31 RPL32 RPL34 RPL35 RPL35A RPL36 RPL36A RPL36AL RPL37 RPL37A RPL38 RPL39 RPL4 RPL5 RPL6 RPL7 RPL7A RPL8 RPL9 RPLP0 RPLP2 RPN1 RPN2 RPS10 RPS11 RPS12 RPS13 RPS14 RPS15 RPS15A RPS16 RPS17 RPS18 RPS19 RPS2 RPS20 RPS21 RPS23 RPS24 RPS25 RPS27 RPS27A RPS28 RPS29 RPS3 RPS3A RPS4X RPS5 RPS6 RPS6KA1 RPS7 RPS8 RPS9 RPSA RRAGC RRAS RRBP1 RSU1 RTCB RTN3 RTN4 RTRAF RUFY1 RUVBL1 RUVBL2 S100A10 S100A11 S100A12 S100A13 S100A2 S100A4 S100A6 S100A8 S100A9 S100P SAA4 SACM1L SAE1 SAFB SAMD9 SAMD9L SAMHD1 SAMM50 SAP18 SAR1A SAR1B SARDH SARNP SARS1 SART3 SASH3 SAT1 SBDS SCAPER SCARB2 SCCPDH SCFD1 SCFD2 SCG3 SCGN SCN8A SCO1 SCP2 SCRN1 SDCBP SDF4 SDHA SDHB SDR16C5 SDSL SEC11C SEC13 SEC23IP SEC24C SEC24D SEC31A SEC61A2 SEC63 SEL1L SELENBP1 SELENOF SELENOH SEMA3C SEPTIN10 SEPTIN11 SEPTIN2 SEPTIN6 SEPTIN7 SEPTIN8 SEPTIN9 SERBP1 SERPINA1 SERPINA3 SERPINA4 SERPINA6 SERPINB1 SERPINB12 SERPINB13 SERPINB3 SERPINB4 SERPINB5 SERPINB6 SERPINB8 SERPINB9 SERPINC1 SERPINF1 SERPINF2 SERPINH1 SET SETD1B SF1 SF3A1 SF3A3 SF3B1 SF3B2 SF3B3 SFN SFPQ SFRP2 SFXN1 SFXN3 SGTA SH3BGR SH3BGRL SH3BGRL3 SH3GL1 SH3GLB1 SH3GLB2 SH3KBP1 SHMT2 SHPRH SHTN1 SIGLEC7 SIRT3 SKIC2 SKIC3 SKIC8 SKP1 SLC1A5 SLC25A1 SLC25A11 SLC25A13 SLC25A20 SLC25A22 SLC25A24 SLC25A25 SLC25A3 SLC25A4 SLC25A5 SLC25A6 SLC2A1 SLC2A2 SLC30A9 SLC37A1 SLC37A4 SLC39A7 SLC3A2 SLC44A2 SLC4A1 SLK SLMAP SMARCA5 SMARCC2 SMC1A SMC2 SMC3 SMC4 SNAP23 SNCA SND1 SNRNP200 SNRNP70 SNRPA SNRPA1 SNRPB2 SNRPF SNTA1 SNU13 SNW1 SNX1 SNX12 SNX2 SNX3 SNX5 SNX6 SNX9 SOD1 SOD2 SORBS2 SORBS3 SORD SOX4 SPATA2 SPATS2 SPATS2L SPCS2 SPCS3 SPECC1L SPEF2 SPG11 SPR SPTA1 SPTAN1 SPTB SPTBN1 SPTBN5 SPTLC1 SQOR SQSTM1 SRA1 SRC SRI SRP14 SRP54 SRP68 SRP72 SRP9 SRPRA SRPRB SRRM1 SRSF1 SRSF2 SRSF3 SRSF9 SSB SSBP1 SSR2 SSR4 SST ST13 STAC3 STAG2 STAT1 STAT3 STAT5B STAU2 STIM1 STIP1 STK10 STK24 STK38L STK39 STMN1 STOM STOML2 STRAP STRN3 STT3A STT3B STX12 STX3 STX5 STX7 STX8 STXBP1 STXBP2 SUB1 SUCLA2 SUCLG1 SUCLG2 SUGP2 SULT1A2 SULT1B1 SULT6B1 SUMO1 SUN2 SUSD2 SVIL SWAP70 SYAP1 SYCN SYK SYNCRIP SYNE2 TACSTD2 TAF15 TAGLN TAGLN2 TALDO1 TAOK3 TAP1 TAP2 TARDBP TARS1 TATDN1 TAX1BP1 TAX1BP3 TBC1D9B TBCA TBCB TBL1XR1 TBL2 TBXAS1 TCERG1 TCP1 TDP1 TDRD5 TECR TEF TES TET1 TF TFAM TFG TFRC TGFBI TGM2 THBS2 THOC6 THOP1 THUMPD2 THUMPD3 THY1 THYN1 TIAL1 TIAM1 TIMM44 TINAGL1 TIPRL TJP1 TJP2 TKFC TKT TLN1 TLN2 TM9SF2 TM9SF3 TMC4 TMED10 TMED2 TMED4 TMED7 TMED9 TMEM165 TMEM214 TMEM43 TMF1 TMOD3 TMPO TMT1A TMTC3 TMX3 TNC TNFAIP8 TNPO2 TNRC18 TNRC6C TNS1 TOMM20 TOMM34 TOMM70 TOP1 TOP2B TOR1AIP1 TP53I3 TPD52 TPD52L1 TPD52L2 TPI1 TPM1 TPM2 TPM3 TPM4 TPMT TPP1 TPP2 TPPP TPPP3 TPR TPSAB1 TPT1 TRAM1 TRAP1 TRIM21 TRIM25 TRIM28 TRIM29 TRIOBP TRIP10 TRIP11 TRIP12 TRNT1 TSFM TSG101 TSKS TSLIG3B TSN TSNAX TST TTR TUBA1A TUBA1B TUBA4A TUBB TUBB4B TUBG2 TUBGCP3 TUFM TWF1 TWF2 TXLNA TXN TXN2 TXNDC17 TXNDC5 TXNRD1 TYMP U2AF2 UACA UBA1 UBA2 UBA52 UBA6 UBAP2L UBE2D3 UBE2K UBE2L3 UBE2L6 UBE2N UBE2V2 UBE3C UBFD1 UBR4 UBXN4 UCHL1 UCHL5 UFC1 UFL1 UFSP2 UGDH UGGT1 UGP2 UGT1A8 UMPS UNC45A UPF1 UQCRB UQCRC1 UQCRC2 UQCRFS1 UQCRHL USO1 USP1 USP14 USP5 USP7 USP9X UTRN UTY VAPA VAPB VARS1 VASP VAT1 VAT1L VAV2 VBP1 VCAN VCL VCP VDAC1 VDAC2 VDAC3 VIL1 VIM VIPAS39 VPS11 VPS13C VPS18 VPS26A VPS29 VPS35 VPS45 VPS4A VPS53 VRK3 VTN VWA5A WARS1 WASL WBP2 WDR1 WDR44 WDR45B WEE1 WIPI2 XPC XPNPEP1 XPO1 XPO7 XPOT XRCC5 XRCC6 XRN2 YARS1 YBX1 YIPF4 YIPF6 YWHAB YWHAE YWHAG YWHAH YWHAQ YWHAZ ZAP70 ZFPL1 ZMPSTE24 ZNF207 ZNF234 ZNF24 ZNF277 ZNF334 ZNF510 ZNF512 ZNF598 ZNF701 ZNF770 ZSWIM6 ZYX
Column: Table_2.xlsx-Sites_quant-Unnamed_4
Caption: Click here for additional data file

Genes (2216): A1BG A2M AARS1 AASDHPPT AASS ABAT ABCB7 ABCC4 ABCD1 ABCD3 ABCE1 ABCF1 ABHD10 ABI1 ACAA1 ACAA2 ACAD11 ACAD9 ACADM ACADVL ACAT1 ACAT2 ACBD3 ACLY ACO1 ACO2 ACOT7 ACOT9 ACP1 ACP2 ACSF2 ACSL1 ACSL3 ACSL5 ACSL6 ACSS1 ACSS2 ACSS3 ACTB ACTC1 ACTG1 ACTG2 ACTN1 ACTN4 ACTR1A ACTR1B ACTR2 ACTR3 ACY1 ADA ADAMTS18 ADD1 ADD3 ADH1B ADH5 ADH7 ADI1 ADK ADPRS ADRA2B ADRM1 ADSL ADSS2 AEBP1 AFG3L2 AFM AGK AGPS AGR2 AGRN AGT AHCY AHCYL1 AHNAK AHNAK2 AHSA1 AHSG AIF1 AIFM1 AIMP1 AIMP2 AIP AK1 AK2 AK3 AKAP12 AKAP13 AKAP9 AKR1A1 AKR1B1 AKR1B10 AKR1C2 AKR1C3 AKR7A2 AKT1 AKT3 ALAD ALDH18A1 ALDH1A1 ALDH1B1 ALDH2 ALDH3A1 ALDH3A2 ALDH4A1 ALDH5A1 ALDH6A1 ALDH7A1 ALDH9A1 ALDOA ALDOB ALDOC ALG5 ALYREF AMACR AMBP AMT AMY2A AMY2B ANGPTL2 ANKFY1 ANKRD11 ANKRD62 ANXA1 ANXA10 ANXA11 ANXA2 ANXA3 ANXA4 ANXA5 ANXA6 ANXA7 ANXA8L1 AP1B1 AP1G1 AP2A1 AP2A2 AP2B1 AP2M1 AP2S1 AP3D1 APCS APEH APEX1 API5 APMAP APOA1 APOA4 APOB APOC1 APOC2 APOD APOE APOH APOL1 APOL2 APRT AQP3 ARCN1 ARF1 ARF3 ARFGAP1 ARFGAP3 ARFGEF2 ARFIP1 ARFIP2 ARHGAP1 ARHGAP18 ARHGDIA ARHGDIB ARHGEF26 ARL3 ARL4A ARL8B ARMCX3 ARPC1A ARPC1B ARPC2 ARPC3 ARPC4 ARPC5 ASAH1 ASL ASMTL ASNS ASPH ASPN ASPSCR1 ASS1 ATAD1 ATAD3A ATG14 ATG3 ATIC ATL1 ATL3 ATOX1 ATP13A1 ATP1A1 ATP1B3 ATP2A2 ATP2A3 ATP2B1 ATP2B4 ATP5F1A ATP5F1B ATP5F1C ATP5F1D ATP5F1E ATP5IF1 ATP5PB ATP5PD ATP5PF ATP5PO ATP6V0A2 ATP6V1A ATP6V1B2 ATP6V1C1 ATP6V1E1 ATP6V1E2 ATP6V1G1 ATP8A1 ATPAF2 ATXN2L AXIN1 AZGP1 B2M B4GALNT3 B4GALT6 BAG2 BAG3 BAIAP2L1 BAX BCAP29 BCAP31 BCAT2 BCKDHB BCKDK BDH2 BGN BIN1 BKGD BLMH BLOC1S4 BLOC1S6 BLVRA BLVRB BPHL BPNT1 BPNT2 BRDT BRIX1 BTF3 BZW1 BZW2 C1QBP C1S C1orf198 C3 C4B C4BPA C5 C8A C9 CA1 CA2 CA4 CAB39 CACYBP CADPS CALD1 CALM3 CALR CALU CAMK2A CAMP CAND1 CANX CAP1 CAPG CAPN1 CAPN2 CAPNS1 CAPRIN1 CAPZA1 CAPZA2 CAPZB CARHSP1 CARMIL1 CARS1 CASK CASP7 CAST CAT CAV1 CAVIN1 CAVIN2 CAVIN3 CBR1 CBR4 CBX1 CBX3 CCAR2 CCDC22 CCDC33 CCDC42 CCDC6 CCDC77 CCDC91 CCIN CCN3 CCT2 CCT3 CCT4 CCT5 CCT6A CCT7 CCT8 CD109 CD14 CD151 CD200R1 CD2AP CD63 CD74 CD86 CD9 CDC37 CDC42 CDH11 CDK5RAP1 CDK5RAP3 CDS2 CEL CELA2A CELA2B CELA3A CELA3B CERS2 CES1 CETN2 CFB CFH CFL1 CGN CGNL1 CHCHD3 CHD4 CHID1 CHMP1A CHMP1B CHMP2A CHMP4B CHMP5 CISD1 CISD2 CKAP4 CKB CKMT1A CLASP2 CLC CLCA1 CLCC1 CLCN4 CLEC3B CLIC1 CLIC4 CLIP1 CLIP2 CLPB CLPS CLPTM1 CLTA CLTB CLU CMBL CMIP CMPK1 CNBP CNDP2 CNGB3 CNN1 CNN2 CNN3 CNP CNPY2 CNPY3 COASY COBL COL10A1 COL12A1 COL14A1 COL18A1 COL1A1 COL1A2 COL3A1 COL5A1 COL6A1 COL6A2 COL6A3 COL6A6 COLGALT1 COMT COPA COPB1 COPB2 COPE COPG1 COPG2 COPS2 COPS4 COPS6 COPZ1 COQ6 COQ9 CORO1A CORO1B CORO1C COTL1 COX4I1 COX5A COX5B COX6B1 CP CPA1 CPA2 CPA3 CPB1 CPNE3 CPNE9 CPOX CPPED1 CPSF6 CPT1A CPT1C CPT2 CRABP2 CRAT CRIP2 CRISP3 CROCC CRTAC1 CRYAB CRYZ CS CSNK1A1 CSNK2A2 CSPP1 CSRP1 CSRP2 CST3 CSTA CSTB CSTF3 CTBP1 CTNNA1 CTNNB1 CTNNBL1 CTNND1 CTRB1 CTRB2 CTSB CTSD CTSS CTSZ CTTN CUL2 CUL3 CUL4A CUL4B CUL5 CUX1 CXCL14 CXCL6 CYB5A CYB5B CYB5R1 CYB5R2 CYB5R3 CYBB CYC1 CYFIP1 CYLC1 CYP7A1 CYRIB DAB2 DACH2 DAG1 DARS1 DAZAP1 DBI DBN1 DBNL DBT DCAKD DCN DCPH1 DCPS DCTD DCTN1 DCTN2 DCTN6 DCXR DDAH1 DDAH2 DDB1 DDOST DDRGK1 DDT DDX1 DDX17 DDX19A DDX39A DDX39B DDX3X DDX46 DDX5 DDX6 DECR1 DES DFFA DGLUCY DHCR7 DHRS9 DHX15 DHX9 DIAPH1 DIAPH2 DIDO1 DKC1 DLAT DLD DLG1 DLST DMD DNAJA1 DNAJA2 DNAJB1 DNAJB11 DNAJB2 DNAJC11 DNAJC13 DNAJC3 DNAJC5 DNAJC7 DNM1 DNM1L DNM2 DPM1 DPP3 DPYSL2 DPYSL3 DROSHA DSG2 DSG3 DSP DSTN DTYMK DUT DYNC1H1 DYNC1I2 DYNC1LI1 DYNC1LI2 DYNLL1 EBNA1BP2 ECH1 ECHS1 ECI1 ECI2 ECPAS EDC4 EDF1 EEA1 EEF1A1 EEF1A2 EEF1B2 EEF1D EEF1E1 EEF1G EEF2 EFEMP1 EFHD2 EFTUD2 EGFR EHD1 EHD2 EHD4 EIF1AX EIF2AK2 EIF2B1 EIF2B4 EIF2S1 EIF2S2 EIF2S3B EIF3A EIF3B EIF3E EIF3G EIF3H EIF3I EIF3J EIF3L EIF3M EIF4A1 EIF4A2 EIF4A3 EIF4B EIF4G1 EIF4G2 EIF4G3 EIF4H EIF5 EIF5A ELMOD2 ELOB ELOC EMC1 EMD EMILIN1 EMILIN2 EML2 EML4 ENAH ENO1 ENO2 EPB41 EPB41L2 EPCAM EPHA8 EPHX1 EPPK1 EPRS1 EPS8L2 EPX ERAP1 ERAP2 ERC1 ERC2 ERCC2 ERGIC1 ERGIC3 ERLEC1 ERLIN1 ERLIN2 ERMP1 ERO1A ERP29 ERP44 ESD ESYT1 ETF1 ETFA ETFB ETFDH ETHE1 EVL EVPL EWSR1 EXOC1 EXOC3 EXOC4 EXOC7 EXOC8 EZR F13A1 FABP3 FABP4 FABP5 FAF2 FAHD1 FAM114A1 FAM162A FAP FARSA FARSB FASN FBL FBLN1 FBN1 FBP1 FBP2 FDPS FEN1 FERMT2 FGA FGB FGG FGL2 FH FHL1 FHL2 FHL3 FHOD3 FKBP10 FKBP15 FKBP1A FKBP2 FKBP3 FKBP4 FKBP5 FKBP7 FLNA FLNB FLNC FLOT1 FLOT2 FMOD FN1 FN3KRP FOXC1 FOXK2 FOXM1 FSCN1 FSIP2 FTH1 FUBP1 FUBP3 FUS FUT8 FXR1 G3BP1 G6PD GAA GABARAP GABARAPL2 GALE GALK1 GALM GALNT4 GANAB GAPDH GAPVD1 GAREM1 GARS1 GART GATD3 GATM GBA1 GBE1 GBP1 GBP2 GC GCA GCC2 GCDH GCG GCLC GCN1 GDI1 GDI2 GET3 GFM1 GFPT1 GFUS GGA1 GGCT GIMAP1 GIMAP4 GLB1 GLCE GLG1 GLIPR2 GLO1 GLRB GLS GLUD1 GLUD2 GLUL GM2A GMDS GMFB GMPR GMPS GNA11 GNAI1 GNAI2 GNAI3 GNAQ GNAS GNB1 GNB4 GNPDA1 GOLGA1 GOLGA2 GOLGA3 GOLGA4 GOLGA5 GOLGA8J GOLGB1 GOLPH3 GORASP2 GOT1 GOT2 GPC4 GPD1L GPD2 GPI GPR107 GPS1 GPX3 GRB2 GRHPR GRIPAP1 GRK2 GRN GRPEL1 GSPT1 GSR GSS GSTA2 GSTK1 GSTM1 GSTM3 GSTM4 GSTO1 GSTP1 GSTT2B GTF2I GUK1 GUSB H1-0 H1-2 H1-3 H1-4 H1-5 H1-7 H2AC25 H2AC6 H2AC7 H2AX H2AZ2 H2BC13 H2BC18 H2BC26 H2BC3 H2BC4 H2BC5 HACD3 HACL2 HADH HADHA HADHB HAGH HAL HARS1 HBA1 HBB HBD HBG2 HCCS HCFC1 HCLS1 HDAC1 HDAC2 HDGF HDHD5 HDLBP HEBP1 HEBP2 HEXA HEXB HFM1 HGS HGSNAT HIBADH HIBCH HID1 HINT1 HK1 HK2 HKDC1 HLA-A HLA-DRA HM13 HMGB1 HMGB2 HMGCL HMGCS1 HMOX2 HNMT HNRNPA0 HNRNPA1 HNRNPA2B1 HNRNPD HNRNPDL HNRNPF HNRNPH1 HNRNPH2 HNRNPK HNRNPL HNRNPM HNRNPU HNRNPUL1 HNRNPUL2 HOOK3 HP HP1BP3 HPCA HPRT1 HPX HRG HS3ST5 HSD17B10 HSD17B11 HSD17B12 HSD17B4 HSDL2 HSP90AA1 HSP90B1 HSPA14 HSPA1A HSPA2 HSPA4 HSPA4L HSPA5 HSPA6 HSPA8 HSPA9 HSPB1 HSPD1 HSPE1 HSPG2 HSPH1 HUWE1 HYOU1 IARS1 IARS2 IDE IDH1 IDH2 IDH3A IDH3B IDH3G IFI16 IFI30 IFIT3 IFIT5 IGBP1 IGF2BP2 IGFBP7 IK IKBIP IKBKG IL18 IL4I1 ILF2 ILF3 ILK IMMT IMPA1 IMPDH2 INF2 INO80B INPP4B IPO5 IQGAP1 IQGAP2 ISLR IST1 ISYNA1 ITGA2 ITGA6 ITGB1 ITGB4 ITIH1 ITIH2 ITIH4 ITPR2 ITPR3 IVD JCHAIN JUP KARS1 KDM1A KDM5A KDSR KERA KHDRBS1 KHSRP KIF12 KIF23 KIF5B KLC1 KNG1 KPNA6 KPNB1 KRAS KRT18 KTN1 KYAT3 LACTB2 LAD1 LAMA2 LAMA3 LAMA4 LAMA5 LAMB1 LAMB2 LAMB3 LAMC1 LAMC2 LANCL2 LAP3 LARP7 LARS1 LASP1 LAT2 LBR LCMT1 LCN2 LCP1 LCT LDHA LDHB LETM1 LGALS1 LGALS3 LGALS3BP LGALS4 LGALS7 LHPP LIMA1 LIMS1 LMAN1 LMAN2 LMCD1 LMNA LMNB1 LMNB2 LMO7 LONP1 LPP LRG1 LRP1 LRPAP1 LRPPRC LRR1 LRRC59 LRRFIP1 LRRFIP2 LSP1 LSS LTA4H LTBP1 LTBP2 LTF LUC7L LUC7L2 LUC7L3 LUM LXN LYN LYPLA2 LYPLAL1 LYZ LZIC LZTFL1 MACROD1 MACROH2A1 MACROH2A2 MAGEA11 MAGED2 MANF MAOA MAOB MAP1A MAP1LC3B MAP1S MAP2K1 MAP2K2 MAP2K6 MAP4 MAP7 MAPK1 MAPK3 MAPK8 MAPRE1 MAPRE2 MARCKS MARS1 MAT2A MATN2 MATR3 MBNL2 MCCC2 MCM3 MCM4 MCM6 MCM7 MCU MDH1 MDH2 ME1 ME2 MECP2 MESD METAP2 METTL14 MFAP2 MFAP4 MFF MFGE8 MFN1 MFN2 MGST3 MIA2 MIA3 MICAL2 MICOS13 MICU2 MIF MIMS2 MIPEP MKI67 MLEC MLPH MMP1 MMP2 MMP7 MMRN1 MNDA MOB4 MOGS MPHOSPH10 MPHOSPH8 MPO MPRIP MPST MRE11 MRPL28 MRPL39 MRPL9 MRPS18B MRPS22 MRPS33 MRRF MSI2 MSN MTAP MTCH1 MTCH2 MTCL1 MTDH MTHFD1 MTHFS MTOR MTPN MTREX MTUS2 MTX1 MVP MX1 MYDGF MYEF2 MYG1 MYH10 MYH11 MYH14 MYH9 MYL12A MYL6 MYL9 MYLK MYO10 MYO18A MYO1B MYO1C MYO1D MYO1E MYO1F MYO5B MYO6 MYO9B MYOC MYOF MYOM2 MZB1 NAA15 NACA NAE1 NAMPT NANS NAP1L4 NAPA NAPG NARS1 NARS2 NASP NAV2 NAXE NBEA NCBP1 NCKAP1 NCLN NDNF NDRG1 NDUFA10 NDUFA12 NDUFA2 NDUFA6 NDUFA7 NDUFA8 NDUFA9 NDUFAF2 NDUFB9 NDUFS1 NDUFS2 NDUFS4 NDUFS5 NDUFV2 NECAP2 NEDD8 NELFB NENF NES NEXN NFIC NFS1 NHERF1 NHERF2 NHLRC2 NIBAN1 NIBAN2 NID1 NID2 NIF3L1 NIFK NIPSNAP1 NIPSNAP2 NIPSNAP3A NIT2 NME1 NME2 NMT1 NNMT NNT NOLC1 NONO NOP56 NOP58 NPC2 NPEPPS NPLOC4 NPM1 NQO1 NQO2 NR4A3 NSF NSFL1C NSUN2 NSUN3 NT5C NT5C2 NT5C3A NT5E NUB1 NUCB1 NUCB2 NUCLEOLIN NUDC NUDT21 NUDT4B NUDT9 NUMA1 NUMB NUP155 NUP205 NUP214 NUP58 NUP62 NUP85 NUP93 NUS1 OAS2 OAS3 OAT ODF2 OGDH OGDHL OGN OLA1 OLFM3 OLFM4 OPA1 OPLAH OPTN OS9 OSTF1 OTOF OTUB1 OTULIN OVCA2 OXA1L OXCT1 OXSR1 P2RX4 P3H1 P3H4 P4HA1 P4HB PA2G4 PABPC1 PABPC4 PABPN1 PACSIN2 PAFAH1B1 PAFAH1B2 PAICS PAIP1 PAK2 PALLD PALM2AKAP2 PAPSS1 PARK7 PARP1 PARP4 PARVA PAWR PBDC1 PBXIP1 PCBD1 PCBP1 PCCA PCCB PCK2 PCMT1 PCNA PCNT PCOLCE PCYOX1 PCYT1A PDAP1 PDCD10 PDCD11 PDCD4 PDCD5 PDCD6 PDCD6IP PDE11A PDE1C PDHA1 PDHB PDHX PDIA2 PDIA3 PDIA4 PDIA5 PDIA6 PDILT PDLIM1 PDLIM3 PDLIM4 PDLIM5 PDLIM7 PDS5A PDS5B PDXDC1 PDXK PDXP PEA15 PEBP1 PEF1 PEPD PFDN2 PFKFB2 PFKL PFKM PFKP PFN1 PGAM1 PGAM5 PGC PGD PGK1 PGM1 PGM2 PGM2L1 PGM3 PGM5 PGRMC1 PGRMC2 PHB1 PHB2 PHF3 PHF5A PHGDH PHLDB1 PHPT1 PHYHIPL PHYKPL PIBF1 PICALM PIGN PIP4K2A PIP4K2B PIP4K2C PITPNA PITRM1 PKN1 PKP3 PLA2G1B PLA2G2A PLA2G4C PLAA PLCE1 PLEC PLEK PLEKHA5 PLEKHO2 PLG PLIN3 PLOD1 PLOD2 PLOD3 PLS1 PLS3 PLVAP PLXNB2 PML PMM2 PMPCB PMVK PNLIP PNP PNPLA6 PNPLA8 PNPO PNPT1 POF1B POGLUT3 POLB POLN POLR1A POLR2B POLR3GL PON1 POR POSTN PPA1 PPA2 PPFIA1 PPFIA4 PPFIBP1 PPIA PPIB PPID PPIF PPIH PPIL4 PPL PPP1CB PPP1CC PPP1R12A PPP1R12B PPP1R7 PPP2CA PPP2CB PPP2R1A PPP2R5A PPP2R5C PPP3CA PPP3R1 PPP4R4 PPP5C PPT1 PRDX1 PRDX2 PRDX3 PRDX4 PRDX5 PRDX6 PREB PRELP PRG3 PRKAA1 PRKACA PRKACB PRKAG1 PRKAR1A PRKAR2A PRKCA PRKCSH PRKDC PRKG1 PRMT1 PRMT5 PRPF19 PRPF31 PRPF38B PRPF40A PRPF6 PRPF8 PRPH PRPS1 PRSS2 PRXL2A PSAP PSAT1 PSIP1 PSMA1 PSMA2 PSMA3 PSMA4 PSMA5 PSMA6 PSMA7 PSMB1 PSMB10 PSMB2 PSMB3 PSMB4 PSMB5 PSMB6 PSMB7 PSMB9 PSMC1 PSMC2 PSMC3 PSMC4 PSMC6 PSMD1 PSMD10 PSMD11 PSMD12 PSMD14 PSMD2 PSMD3 PSMD4 PSMD5 PSMD6 PSMD7 PSMD8 PSME1 PSME2 PSME3 PSMF1 PTBP1 PTBP3 PTER PTGES2 PTGES3 PTGIS PTGR1 PTK2 PTK7 PTP4A3 PTPA PTPN11 PTPRM PUDP PURA PYCARD PYCR1 PYCR2 PYGB PYGL QARS1 QDPR QKI QPRT QSOX1 RAB10 RAB11A RAB11B RAB13 RAB14 RAB18 RAB1A RAB1B RAB21 RAB22A RAB2A RAB35 RAB3A RAB3D RAB3GAP1 RAB3GAP2 RAB3IL1 RAB5B RAB5C RAB6D RAB7A RAB8A RABEP2 RABGGTA RAC1 RAC2 RACK1 RAD23B RAD50 RAE1 RAI14 RALA RALB RALY RAN RANBP1 RAP1A RAP1B RAP1GDS1 RAPH1 RARS1 RARS2 RBBP4 RBBP7 RBM12 RBM14 RBM25 RBM27 RBM4B RBMXL1 RBP1 RBP4 RCC2 RCN1 RCN2 RDH11 RDX RECQL REEP1 REEP4 REEP5 REG1A REG1B REG3A RER1 REST REXO2 RGPD1 RHCG RHEB RHOA RHOC RHOG RHOT2 RIC8A RIPK1 RNASEH2A RNF123 RNF146 RNF17 RNF20 RNF213 RNH1 RNPEP RO60 ROCK1 ROCK2 RPA2 RPL10 RPL10A RPL11 RPL12 RPL13 RPL13A RPL14 RPL15 RPL17 RPL18 RPL18A RPL19 RPL22 RPL23 RPL23A RPL24 RPL27 RPL27A RPL29 RPL3 RPL30 RPL31 RPL32 RPL34 RPL35 RPL35A RPL36 RPL36A RPL37 RPL37A RPL38 RPL39 RPL4 RPL5 RPL6 RPL7 RPL7A RPL8 RPL9 RPLP0 RPLP2 RPN1 RPN2 RPS10 RPS11 RPS12 RPS13 RPS14 RPS15 RPS15A RPS16 RPS17 RPS18 RPS19 RPS20 RPS21 RPS23 RPS24 RPS25 RPS27 RPS27A RPS28 RPS29 RPS3 RPS3A RPS4X RPS5 RPS6 RPS6KA1 RPS7 RPS8 RPS9 RPSA RRAGC RRAS RRBP1 RSU1 RTCB RTN3 RTN4 RTRAF RUFY1 RUVBL1 RUVBL2 S100A10 S100A11 S100A12 S100A13 S100A2 S100A4 S100A6 S100A8 S100A9 S100P SAA4 SACM1L SAE1 SAFB SAMD9 SAMD9L SAMHD1 SAMM50 SAP18 SAR1A SAR1B SARDH SARNP SARS1 SART3 SASH3 SAT1 SBDS SCAPER SCARB2 SCCPDH SCFD1 SCG3 SCGN SCN8A SCO1 SCP2 SCRN1 SDCBP SDF4 SDHA SDHB SDR16C5 SDSL SEC11C SEC13 SEC23IP SEC24C SEC24D SEC31A SEC61A2 SEC63 SEL1L SELENBP1 SELENOF SEMA3C SEPTIN11 SEPTIN2 SEPTIN6 SEPTIN7 SEPTIN8 SEPTIN9 SERBP1 SERPINA1 SERPINA3 SERPINA4 SERPINA6 SERPINB1 SERPINB12 SERPINB13 SERPINB3 SERPINB4 SERPINB5 SERPINB6 SERPINB8 SERPINB9 SERPINC1 SERPINF1 SERPINF2 SERPINH1 SET SETD1B SF1 SF3A1 SF3A3 SF3B1 SF3B2 SF3B3 SFN SFPQ SFRP2 SFXN1 SFXN3 SGTA SH3BGR SH3BGRL SH3BGRL3 SH3GL1 SH3GLB1 SH3GLB2 SH3KBP1 SHMT2 SHPRH SHTN1 SIGLEC7 SIRT3 SKIC2 SKIC3 SKIC8 SKP1 SLC1A5 SLC25A1 SLC25A11 SLC25A13 SLC25A20 SLC25A22 SLC25A24 SLC25A25 SLC25A3 SLC25A4 SLC25A5 SLC25A6 SLC2A1 SLC2A2 SLC30A9 SLC37A1 SLC37A4 SLC39A7 SLC3A2 SLC44A2 SLC4A1 SLK SLMAP SMARCA5 SMARCC2 SMC1A SMC2 SMC3 SMC4 SNAP23 SNCA SND1 SNRNP200 SNRNP70 SNRPA SNRPA1 SNRPB2 SNRPF SNTA1 SNU13 SNW1 SNX1 SNX12 SNX2 SNX3 SNX5 SNX6 SNX9 SOD1 SOD2 SORBS2 SORBS3 SORD SOX4 SPATA2 SPATS2 SPATS2L SPCS2 SPCS3 SPECC1L SPEF2 SPG11 SPR SPTA1 SPTAN1 SPTB SPTBN1 SPTBN5 SPTLC1 SQOR SQSTM1 SRA1 SRC SRI SRP14 SRP54 SRP68 SRP72 SRP9 SRPRA SRPRB SRRM1 SRSF1 SRSF2 SRSF3 SRSF9 SSB SSBP1 SSR2 SSR4 SST ST13 STAC3 STAG2 STAT1 STAT3 STAT5B STAU2 STIM1 STIP1 STK10 STK24 STK38L STK39 STMN1 STOM STOML2 STRAP STRN3 STT3A STT3B STX12 STX3 STX5 STX7 STX8 STXBP2 SUB1 SUCLA2 SUCLG1 SUCLG2 SUGP2 SULT1A2 SULT1B1 SULT6B1 SUMO1 SUN2 SUSD2 SVIL SWAP70 SYAP1 SYCN SYK SYNCRIP SYNE2 TACSTD2 TAGLN TAGLN2 TALDO1 TAOK3 TAP1 TAP2 TARDBP TARS1 TATDN1 TAX1BP1 TAX1BP3 TBC1D9B TBCA TBCB TBL1XR1 TBL2 TBXAS1 TCERG1 TCP1 TDP1 TDRD5 TECR TEF TES TET1 TF TFAM TFG TFRC TGFBI TGM2 THBS2 THOC6 THOP1 THUMPD2 THUMPD3 THY1 THYN1 TIAL1 TIAM1 TIMM44 TINAGL1 TIPRL TJP1 TJP2 TKFC TKT TLN1 TLN2 TM9SF2 TM9SF3 TMED10 TMED2 TMED7 TMED9 TMEM165 TMEM214 TMEM43 TMF1 TMOD3 TMPO TMT1A TMTC3 TMX3 TNC TNFAIP8 TNPO2 TNRC18 TNRC6C TNS1 TOMM20 TOMM34 TOMM70 TOP1 TOP2B TOR1AIP1 TP53I3 TPD52 TPD52L1 TPD52L2 TPI1 TPM1 TPM2 TPM4 TPMT TPP1 TPP2 TPPP TPPP3 TPR TPSAB1 TPT1 TRAM1 TRAP1 TRIM21 TRIM25 TRIM28 TRIM29 TRIOBP TRIP10 TRIP11 TRIP12 TRNT1 TSFM TSG101 TSKS TSLIG3B TSN TSNAX TST TTR TUBA1A TUBA1B TUBA4A TUBB TUBB4B TUBG2 TUBGCP3 TUFM TWF1 TWF2 TXLNA TXN TXN2 TXNDC17 TXNDC5 TXNRD1 TYMP U2AF2 UACA UBA1 UBA2 UBA52 UBA6 UBAP2L UBE2D3 UBE2K UBE2L3 UBE2L6 UBE2N UBE2V2 UBE3C UBR4 UBXN4 UCHL1 UCHL5 UFC1 UFL1 UFSP2 UGDH UGGT1 UGP2 UGT1A8 UMPS UNC45A UPF1 UQCRB UQCRC1 UQCRC2 UQCRFS1 UQCRHL USO1 USP1 USP14 USP5 USP7 USP9X UTRN UTY VAPA VAPB VARS1 VASP VAT1 VAV2 VBP1 VCAN VCL VCP VDAC1 VDAC2 VDAC3 VIL1 VIM VIPAS39 VPS11 VPS13C VPS18 VPS26A VPS29 VPS35 VPS45 VPS4A VPS53 VRK3 VTN VWA5A WARS1 WASL WBP2 WDR1 WDR44 WDR45B WEE1 WIPI2 XPC XPNPEP1 XPO1 XPO7 XPOT XRCC5 XRCC6 XRN2 YARS1 YBX1 YIPF4 YIPF6 YWHAB YWHAE YWHAG YWHAH YWHAQ YWHAZ ZAP70 ZFPL1 ZMPSTE24 ZNF207 ZNF234 ZNF24 ZNF277 ZNF334 ZNF510 ZNF512 ZNF598 ZNF701 ZNF770 ZSWIM6 ZYX
Column: Table_4.xlsx-ident_list-Gene_name
Caption: was applied to demonstrate the potential functions and locations of the Khib proteins ( **Table S4**)  Click here for additional data file

Genes (66): ACLY ACO1 ACO2 ACSS1 ACSS2 ADH1B ADH5 ADH7 AKR1A1 ALDH1B1 ALDH2 ALDH3A1 ALDH3A2 ALDH7A1 ALDH9A1 ALDOA ALDOB ALDOC CS DLAT DLD DLST ENO1 ENO2 FBP1 FBP2 FH G6PD GALM GAPDH GPI HK1 HK2 HKDC1 IDH1 IDH2 IDH3A IDH3B IDH3G LDHA LDHB MDH1 MDH2 OGDH OGDHL PCK2 PDHA1 PDHB PFKL PFKM PFKP PGAM1 PGD PGK1 PGM1 PGM2 PKM PRPS1 SDHA SDHB SUCLA2 SUCLG1 SUCLG2 TALDO1 TKT TPI1
Column: Table_7.xlsx-Sheet1-Gene_name
Caption: multiple modification sites, including PGK, glyceraldehyde 3-phosphate dehydrogenase (GAPDH), and lactate dehydrogenase (LDH) ( **Table S7**)  Click here for additional data file

Genes (26): H1-0 H1-2 H1-3 H1-4 H1-5 H1-7 H2AC14 H2AC25 H2AC6 H2AC7 H2AX H2AZ2 H2BC13 H2BC15 H2BC17 H2BC18 H2BC26 H2BC3 H2BC4 H2BC5 H2BC9 H3-3A H3C15 H4C1 MACROH2A1 MACROH2A2
Column: Table_5.xlsx-Sheet1-Unnamed_4
Caption: PC, we listed 27 Khib sites on the histones identified in this study ( **Table S5**)  Click here for additional data file

Paper: PMC9563853
